Paper: PMC8169983
Gene lists read by software from the paper's tables and supplementary files (Rummagene). Names were converted to human gene symbols, whatever the organism studied; row order is not kept.

Column: Table_1.docx-0-Symbol
Caption: TKTL1. The abbreviations list and their expansions for these glycolytic genes are summarized in **Supplementary Table 1**  Click here for additional data file
Genes (17): PFKP, HOMER1, STC2, LDHA, SLC2A2, GPC1, PLOD2, HMMR, GOT2, HK2, PFKFB3, PKM, CENPA, TKTL1, G6PD, SLC2A1, RARS1

Column: Table_1.docx-2-Gene
Caption: TKTL1. The abbreviations list and their expansions for these glycolytic genes are summarized in **Supplementary Table 1**  Click here for additional data file
Genes (15): HOMER1, STC2, TKTL1, SLC2A1, ACTB, SLC2A2, PLOD2, LDHA, SRD5A3, CENPA, RARS1, HMMR, GOT2, GPC1, G6PD
